Paper: PMC7370218
Gene lists read by software from the paper's tables and supplementary files (Rummagene). Names were converted to human gene symbols, whatever the organism studied; row order is not kept.

Column: 41418_2020_505_MOESM1_ESM.xlsx-Table-Gene_Symbol
Caption: 2635 differentially expressed genes (1148 up- and 1487 downregulated, respectively) (Fig. 5a, Supplementary Table **T1**)  Supplementary Table T1
Genes (2418): AADAT AAK1 AARS1 ABCA5 ABCB7 ABCC1 ABCE1 ABCF1 ABCF2 ABHD13 ABHD4 ABI3BP ABL1 ABLIM1 ABR ACAA2 ACLY ACOX1 ACSL4 ACTA1 ACTG1 ACTN1 ACTN4 ACTR1A ADAM10 ADAM19 ADAM9 ADAMTS2 ADAMTS6 ADAR ADCY9 ADD1 ADGRA2 ADGRG2 ADGRG6 ADGRL1 ADGRL2 ADIPOR1 ADIPOR2 ADNP2 AEBP1 AEBP2 AFG2A AFTPH AGAP1 AGL AGO1 AGO2 AGRN AGTPBP1 AHCYL1 AHI1 AHNAK2 AHR AIMP1 AIMP2 AJAP1 AJUBA AKAP11 AKAP9 AKIRIN2 ALAS1 ALCAM ALDH18A1 ALDH1A2 ALG13 ALKBH2 ALKBH8 ALMS1 AMBRA1 AMD1 AMMECR1L AMOTL1 AMPD2 ANAPC4 ANKFY1 ANKH ANKIB1 ANKRD10 ANKRD11 ANKRD12 ANKRD13C ANKRD28 ANKRD36 ANKRD36C ANKRD40 ANKRD50 ANKRD52 ANLN ANOS1 ANP32B ANTXR1 ANXA1 ANXA3 ANXA6 ANXA8 AP1B1 AP1G1 AP2A1 AP2B1 AP2S1 AP3B1 AP3D1 APC APEH APEX1 APLP2 APOBEC3C APPL1 ARAP1 ARAP2 ARCN1 ARF1 ARFGEF1 ARFIP1 ARHGAP1 ARHGAP10 ARHGAP12 ARHGAP17 ARHGAP18 ARHGAP23 ARHGAP29 ARHGAP35 ARHGAP42 ARHGAP5 ARHGDIA ARHGEF17 ARID1A ARID1B ARL14EP ARL17A ARL5B ARL6IP1 ARL8A ARMC8 ARNT ARPC4 ARRB1 ARRB2 ARRDC3 ARRDC4 ASAP1 ASB8 ASCC2 ASCC3 ASH2L ASNSD1 ASPM ASS1 ASXL2 ATAD2 ATAD5 ATF2 ATF7 ATG13 ATG2B ATG5 ATG9A ATM ATN1 ATP10D ATP11A ATP11B ATP11C ATP13A3 ATP1A1 ATP2A2 ATP2B1 ATP2B4 ATP2C1 ATP6AP1 ATP6AP2 ATP6V0A1 ATP6V0C ATP6V0E1 ATP6V1C1 ATP6V1D ATP7A ATP8A1 ATR ATRX ATXN2 ATXN2L ATXN7L3 AXL B4GALT1 B4GALT5 BACH1 BAG6 BAP1 BAZ1A BAZ1B BAZ2A BAZ2B BCAM BCAS2 BCL2A1 BCL2L1 BCL6 BCL7B BCL9 BCL9L BCLAF1 BCOR BCR BDP1 BFAR BGN BHLHE40 BICC1 BICD2 BIRC2 BIRC3 BIRC6 BIVM BLZF1 BMP1 BMP4 BMPR1A BNC1 BNC2 BORA BPNT2 BRAF BRCA2 BRD2 BRD3 BRD4 BRD9 BRI3BP BRIP1 BRIX1 BRPF3 BRWD1 BRWD3 BST2 BTAF1 BTBD10 BTBD2 BTBD6 BTF3 BUB1 BUD23 BZW1 C1GALT1 C1QL1 C1QTNF9B C2CD3 C2CD5 C3 C4BPB CA12 CABLES2 CACNA1H CACNA2D1 CACUL1 CAD CALB1 CALCOCO1 CALM2 CAMSAP1 CAMSAP2 CAND1 CAPN1 CAPN5 CAPRIN2 CAPZA1 CAPZA2 CAPZB CARM1 CASC3 CASP2 CASP4 CASP8AP2 CAST CASTOR2 CAVIN4 CBFB CBL CBLL1 CBLN2 CBX3 CCAR2 CCDC14 CCDC144A CCDC152 CCDC174 CCDC18 CCDC186 CCDC50 CCDC6 CCDC71L CCDC82 CCDC88A CCDC88C CCDC90B CCL28 CCNC CCND1 CCNF CCNG1 CCNH CCNI CCNK CCNL1 CCNT1 CCNT2 CCSER2 CCT2 CCT6A CCT8 CD164 CD248 CD276 CD2AP CD44 CD46 CD70 CD9 CDA CDC25B CDC42BPA CDC42BPB CDC42EP1 CDC5L CDCA7L CDH11 CDH4 CDK1 CDK11B CDK12 CDK16 CDK17 CDK6 CDON CDR2 CEBPZ CEBPZOS CENPC CENPE CENPF CENPI CENPQ CEP104 CEP112 CEP135 CEP170 CEP192 CEP20 CEP290 CEP295 CEP350 CEP55 CEP57 CEP83 CES2 CFH CHAF1B CHAMP1 CHD1 CHD2 CHD3 CHD4 CHD8 CHD9 CHERP CHIC1 CHKA CHM CHML CHMP2B CHMP3 CHMP5 CHORDC1 CHP1 CHSY1 CHUK CHURC1 CIRBP CITED2 CIZ1 CKS2 CLASP2 CLCC1 CLCN7 CLEC2B CLEC2D CLIP3 CLIP4 CLK1 CLK4 CLOCK CLPTM1 CLPTM1L CLSTN1 CLTC CLUH CMIP CNDP2 CNKSR2 CNN2 CNOT2 CNOT4 CNOT8 CNTN5 COG3 COG5 COG6 COL1A1 COL1A2 COL5A1 COL5A2 COL6A3 COLGALT1 COMMD10 COPA COPB1 COPB2 COPE COPS2 COPS4 COPZ1 CORO1C COTL1 COX10 COX17 COX5A COX6A1 COX7A2 COX7A2L CPAP CPD CPED1 CPNE1 CPNE2 CPSF1 CPSF7 CPT1A CRBN CRCP CREB3L1 CREB3L2 CREBBP CRIM1 CRKL CRTAP CRTC2 CRTC3 CRYBG3 CRYZ CS CSE1L CSF1 CSNK1D CSNK1G3 CSNK2A1 CSNK2A2 CSNK2A3 CSNK2B CSRP1 CTAGE4 CTDSP2 CTDSPL2 CTNNAL1 CTSD CTSL CTSZ CTTN CUBN CUL4B CUL5 CUX1 CWC15 CWC22 CWF19L2 CYB5R3 CYB5R4 CYP24A1 CYP51A1 CYTH3 CYTL1 DAB2 DAG1 DAGLA DAP DAPK1 DAZAP2 DCAF10 DCAF13 DCAF17 DCAF7 DCBLD1 DCDC2 DCLK2 DCN DCP1A DCP2 DCPS DCTN1 DCTN2 DCTN5 DCTPP1 DCUN1D1 DCUN1D5 DDB1 DDR2 DDX1 DDX18 DDX19B DDX42 DDX46 DDX50 DDX60 DDX60L DEGS1 DEK DENND2B DENND4A DENND4C DEPDC7 DES DFFA DGCR2 DGKH DHCR24 DHCR7 DHRS4L2 DHX15 DHX16 DHX29 DHX36 DHX38 DHX40 DHX8 DIAPH1 DICER1 DIMT1 DIP2B DIS3 DKK3 DLD DLG1 DLG5 DLGAP5 DLST DMD DMTF1 DMXL1 DMXL2 DNAJA1 DNAJA3 DNAJB14 DNAJC10 DNAJC11 DNAJC13 DNAJC3 DNM1 DNM2 DNMT1 DNMT3A DNMT3B DNTTIP2 DOCK1 DOCK4 DOCK7 DOCK9 DPF2 DPM1 DPP3 DPP4 DPP9 DPYD DPYSL2 DPYSL3 DRAM1 DRAP1 DRG2 DROSHA DSP DST DTX4 DVL3 DYNC1H1 DYNC1I2 DYNC1LI2 DYNC2H1 DYNLT3 EBLN2 EBPL ECD ECHDC1 ECI2 ECT2 EDC4 EDIL3 EEA1 EEF2 EEF2KMT EEIG1 EFCAB14 EFEMP2 EFHC1 EFNB1 EFNB2 EFR3B EFTUD2 EHD2 EHD3 EHD4 EIF1AD EIF1AX EIF1B EIF2AK1 EIF2AK2 EIF2S2 EIF3C EIF3E EIF3F EIF3G EIF3K EIF3M EIF4A2 EIF4A3 EIF4B EIF4EBP2 EIF4G1 EIF4H EIF5A2 EIF6 ELAC2 ELAVL1 ELF4 ELFN1 ELK3 ELK4 ELL2 ELOA ELP2 EMB EMC1 EMC2 EMP1 EMP2 EMSY ENG ENSA ENTPD4 EP300 EP400 EPAS1 EPB41 EPG5 EPHA2 EPHB2 EPN2 EPPK1 EPRS1 EPS15L1 ERCC2 ERCC6L2 ERGIC2 ERLIN1 ERRFI1 ERV3-1 ESCO1 ESD ESF1 ESS2 ESYT1 ETHE1 ETNK1 ETS2 ETV6 EXOC1 EXOC5 EXOC7 EXOSC6 EXOSC9 EXPH5 EXT1 FADD FADS1 FADS2 FAF2 FAM111B FAM114A1 FAM120A FAM120AOS FAM168A FAM168B FAM199X FAM222B FAM234A FAM50A FAM76B FAM86B1 FAM91A1 FANCB FANCF FANCI FAP FAR1 FARP1 FASN FASTKD2 FAT1 FAT4 FBN1 FBRS FBXL13 FBXL5 FBXO3 FBXO38 FBXO8 FCHSD2 FER FERMT2 FGD1 FGD6 FGF18 FGF5 FGFR1OP2 FILIP1 FKBP10 FKBP1A FKBP4 FKBP9 FKTN FLII FLNA FLNB FLNC FMN2 FN1 FNBP1 FNIP1 FNIP2 FNTA FOSL1 FOSL2 FOXF1 FOXJ3 FOXK2 FOXM1 FOXN2 FOXP4 FOXRED2 FPGS FRAS1 FRMD6 FRS2 FRYL FSD1L FTH1 FTSJ3 FUBP1 FUBP3 FURIN FUS FUT8 FXR1 FXYD5 FYTTD1 FZD4 FZD7 G2E3 G3BP1 G6PC3 G6PD GAB2 GABARAPL1 GABPA GALNT1 GALNT2 GALNT7 GANAB GATA4 GATA6 GATAD2A GATAD2B GATC GBE1 GBF1 GBP1 GBP3 GCC2 GCN1 GFM2 GGA3 GGCT GIT1 GIT2 GJA1 GLA GLG1 GLI2 GLI3 GLIPR1 GLIPR2 GLIS2 GLS GLTP GLYR1 GMEB1 GMFB GNA11 GNA12 GNAI3 GNAS GNB1 GNPDA2 GNPTAB GOLGA4 GOLGA5 GOLGA8A GOLGB1 GOLT1B GORASP2 GOSR1 GOT2 GPATCH8 GPBP1 GPCPD1 GPHRA GPI GPR180 GPRC5B GPX8 GRB2 GRIN2D GRK2 GSK3B GSPT1 GSR GSTM4 GTF2B GTF2E1 GTF2F2 GTF2H3 GTF3C1 GTF3C3 GTF3C4 GUCY1A2 GXYLT1 GYS1 H1-0 H2AZ1 HACD3 HADHA HAPLN1 HAT1 HAUS1 HAUS6 HBS1L HCCS HCFC1 HCFC2 HCN1 HDAC2 HDAC3 HEBP1 HECTD1 HECTD3 HEG1 HELZ HES1 HEXIM1 HIGD1A HIPK2 HIPK3 HIVEP3 HJURP HK1 HK2 HLA-DQA1 HLA-DQB1 HLA-E HLCS HLTF HMGB1 HMGCR HMGN2 HMMR HNRNPA0 HNRNPA3 HNRNPAB HNRNPH2 HNRNPM HNRNPR HNRNPU HNRNPUL1 HNRNPUL2 HOOK3 HOXA13 HSD17B12 HSF1 HSP90AA1 HSPA13 HSPA1A HSPA2 HSPG2 HTRA3 HTT HUWE1 HYCC1 HYOU1 IARS2 IBTK ICAM1 ICE1 ICE2 ICMT IDH3B IDS IER3 IFI16 IFI27 IFI27L2 IFI6 IFIT5 IFNE IGF1R IGF2BP1 IGF2BP2 IGF2R IL6ST ILF3 IMP4 INCENP INF2 INPPL1 INS-IGF2 INSIG2 INTS1 INTS4 IPO7 IPO9 IQCB1 IQSEC1 IREB2 IRF2BP2 IRGM IRS1 IRS2 ISG20L2 ITCH ITGA2 ITGA3 ITGA5 ITGB1 ITGB4 ITGB5 ITGBL1 ITPR2 ITPR3 ITPRID2 ITSN1 JMJD1C JMJD8 JOSD1 JPT1 JUP KANK1 KATNBL1 KCNIP4 KCNMB3 KCTD10 KCTD11 KCTD3 KCTD5 KDELR1 KDM2A KDM3A KDM3B KDM5C KDM6B KHDRBS1 KIF11 KIF14 KIF18A KIF1C KIF20B KIF23 KIF2A KIF5B KIFC3 KIRREL1 KITLG KLF5 KLF6 KLF7 KLHDC3 KLHL28 KLHL4 KLHL5 KMT2A KMT2D KNL1 KNTC1 KPNA1 KPNA6 KPNB1 KRR1 KRT19 KRT5 KRT8 KTN1 LAMA1 LAMB2 LAMP1 LARP1 LARP7 LARS1 LASP1 LAYN LCAT LCORL LDB1 LDHB LDLR LDOC1 LGALS1 LGALS3BP LGMN LHFPL6 LIF LIFR LIMK1 LIPG LITAF LIX1L LMAN1 LMBRD2 LMNB2 LNPEP LOXL1 LOXL2 LPAR5 LPCAT1 LPCAT3 LPP LRBA LRP1 LRP5 LRPPRC LRRC1 LRRC40 LRRC58 LRRCC1 LRRN1 LRRN4 LSG1 LSM12 LTA LTBP2 LTN1 LTV1 LUC7L3 LUZP2 LVRN LY6G5B LY75 LYSMD3 M6PR MAD2L1 MADD MAF MAGEB2 MAGED1 MAGED2 MAGOH MAL2 MALL MAML1 MAN2A1 MAP1B MAP2K3 MAP2K4 MAP3K7 MAP4 MAP4K4 MAPK1 MAPK1IP1L MAPK6 MAPK8IP3 MAPKAP1 MARCHF4 MARCHF7 MARK2 MARVELD1 MAVS MBD2 MBIP MBNL1 MBNL2 MBOAT1 MBOAT2 MBTPS1 MCCC2 MCM5 MCM6 MCM7 MCTS2 MCU MDC1 MDH2 MDM2 ME1 MED1 MED12 MED13L MED15 MED16 MED23 MEF2A MEF2D MEIS2 MET METAP2 METTL13 METTL15 MFGE8 MFN1 MFN2 MGA MGRN1 MGST1 MGST3 MIB1 MICALL1 MICB MICU3 MID1 MIDN MIER1 MIGA1 MIMS2 MIOS MIS18BP1 MKI67 MKLN1 MKRN2 MLEC MLF2 MLLT1 MLXIP MMADHC MME MMGT1 MMP1 MMP13 MMP14 MMS22L MMUT MN1 MOB1A MOB3A MON2 MORC2 MORC3 MORF4L2 MOSPD1 MOSPD2 MPC1 MPRIP MRE11 MRPL1 MRPL3 MRPL30 MRPL39 MRPL47 MRPL49 MRPS10 MRPS30 MRPS5 MRTFA MRTFB MSANTD4 MSH2 MSN MT1HL1 MTA2 MTF2 MTHFD1 MTIF2 MTMR1 MTMR6 MTOR MTREX MTSS2 MUC3A MUC7 MVB12B MX1 MYBBP1A MYBL1 MYBL2 MYCBP2 MYDGF MYH10 MYH9 MYL9 MYNN MYO10 MYO1C MYO1D MYO1E MYO6 MYO9A MYO9B MYRF MYSM1 N4BP2 N4BP2L2 NAA15 NAA25 NAA60 NAE1 NAGA NAIP NAP1L1 NARS1 NAT10 NAV1 NBEAL1 NBN NBPF1 NBPF14 NBPF15 NBPF3 NBPF9 NCAPD2 NCAPG NCK2 NCKAP1 NCOA1 NCOA6 NCOR2 NCS1 NDC1 NDC80 NDFIP2 NDRG1 NDRG3 NDST1 NDUFA12 NDUFAF2 NDUFB11 NDUFB6 NDUFV2 NECAP1 NEDD1 NEDD4 NEDD4L NEFH NEFM NEK1 NEK2 NEK6 NEK7 NEMF NEMP2 NEO1 NFE2L1 NFE2L3 NFIA NFIB NFIC NFIX NFKBIA NFS1 NFXL1 NFYB NFYC NHERF1 NIBAN1 NIBAN2 NID1 NIP7 NIPA2 NIPBL NIPSNAP1 NKTR NLGN2 NLN NMD3 NME7 NMT1 NOB1 NOC3L NOL11 NOL4L NOL6 NOL8 NOL9 NOLC1 NOMO1 NOMO2 NOMO3 NONO NOP56 NOP58 NOP9 NOTCH2 NOX4 NPC1 NPLOC4 NPNT NPRL3 NQO1 NR1D1 NR2F1 NRAS NRDC NRIP1 NSA2 NSMF NSUN2 NT5DC2 NTAN1 NTNG1 NUAK1 NUCB2 NUDCD1 NUF2 NUFIP1 NUMA1 NUP107 NUP155 NUP188 NUP214 NUP62 NUP93 NXF1 NYNRIN OBI1 OCIAD2 ODR4 OGA OGDH OGT OLFML1 OLR1 OPA1 OR2B6 ORC3 ORC4 OS9 OSBP OSBPL8 OSBPL9 OSTC OTUD7B OXSM P3H2 P4HA1 P4HB PA2G4 PAAF1 PABPC4 PACS1 PADI2 PAIP2 PAK2 PALLD PALS1 PAM PAN3 PANK2 PANK3 PAPOLA PAPSS2 PARG PARP1 PARVA PATL1 PAX7 PAXBP1 PBDC1 PBK PCBP1 PCBP2 PCBP3 PCDH10 PCDH17 PCDHB13 PCDHB16 PCDHB8 PCDHGA5 PCF11 PCGF2 PCGF5 PCM1 PCNX3 PCNX4 PCYOX1 PDCD10 PDCD11 PDCD1LG2 PDE10A PDE12 PDGFC PDGFRB PDK3 PDP1 PDPK1 PDS5A PDS5B PDXDC1 PEA15 PEBP1 PEG10 PEPD PES1 PEX19 PFKL PGD PGGT1B PGLS PGM2 PGM3 PHC1 PHC3 PHF12 PHF14 PHF2 PHF20L1 PHF3 PHF6 PHIP PHLDA1 PHRF1 PHTF2 PI4K2A PIBF1 PIEZO1 PIGA PIGK PIGN PIGP PIGY PIK3C2A PIK3C3 PIK3CA PIM1 PIP4K2B PIP4K2C PIP5K1A PITPNA PITPNB PITPNM1 PJA2 PKD2 PKM PKN2 PKP2 PLA2R1 PLAAT3 PLAAT5 PLAG1 PLBD2 PLCB3 PLCG1 PLD1 PLEC PLEK2 PLEKHA2 PLEKHA8 PLEKHM2 PLGLB1 PLK1 PLK4 PLOD1 PLOD2 PLPBP PLRG1 PLS3 PLXDC2 PLXNA1 PLXNA3 PLXNB2 PLXND1 PML PMM2 PMP22 PMS2 PNISR PNMA1 PNN PNPLA6 PNPLA8 PNPO PNRC1 PNRC2 POC5 PODN PODXL POFUT2 POGZ POLA1 POLDIP2 POLE POLK POLQ POLR1A POLR1F POLR2A POLR2B POLR2D POLR2G POLR2K POM121 POM121C POMK POMP PON2 PON3 PORCN POT1 PPA1 PPARD PPFIBP1 PPIF PPIG PPIP5K2 PPL PPM1A PPM1G PPME1 PPP1CB PPP1R10 PPP1R12A PPP1R13B PPP1R14C PPP1R15B PPP1R9B PPP2R5E PPP3R1 PPP4R2 PPRC1 PRCC PRCP PREP PRG4 PRKACA PRKAR1A PRKAR2A PRKCA PRKCD PRKCSH PRKD3 PRMT5 PRNP PROSER1 PRP4K PRPF19 PRPF39 PRPF4 PRPF40A PRPF6 PRPF8 PRPS1 PRPS2 PRR11 PRR12 PRR13 PRRC2A PRRC2B PRRC2C PRXL2C PSAT1 PSENEN PSMA2 PSMA3 PSMA4 PSMA5 PSMB3 PSMB6 PSMC1 PSMC2 PSMC6 PSMD1 PSMD11 PSMD14 PSMD2 PSMD5 PSME2 PSME3 PSME4 PSMF1 PTBP1 PTBP2 PTCD3 PTGFRN PTGIS PTGR1 PTK7 PTP4A1 PTPN1 PTPN14 PTPN21 PTPN9 PTPRF PTPRJ PTPRQ PTPRS PTX3 PUM1 PUM2 PUM3 PUS7 PUS7L PWP1 PXDN PXK PXN PYDC2 PYGB PYGL PYGM PYROXD1 QSOX1 R3HCC1L R3HDM1 R3HDM2 RAB11FIP2 RAB14 RAB1B RAB21 RAB31 RAB6A RAB7A RAB8A RAB8B RABEP1 RABGGTB RAD23A RAD50 RAD54B RALA RALBP1 RALGAPA1 RALGPS2 RANBP17 RANBP2 RANBP6 RANBP9 RAP1B RAPGEF6 RAPH1 RARRES2 RARS1 RASA1 RASA2 RASA3 RASSF8 RB1CC1 RBM23 RBM39 RBM41 RBMS2 RBMS3 RBMX2 RC3H2 RCC1L RCC2 RCOR1 RDH10 RECQL RELA RELL1 RERE REXO2 RFLNB RFWD3 RFXAP RGPD3 RGPD4 RGS4 RHOB RHOBTB3 RHOF RHOU RIC1 RIC8A RICTOR RIF1 RINT1 RIPOR1 RLIM RMDN3 RND3 RNF10 RNF114 RNF126 RNF13 RNF167 RNF19A RNF213 RNF214 RNF216 RNF24 RNF38 RNMT RNPS1 RO60 ROBO1 ROCK1 ROCK2 ROS1 RPA1 RPAP3 RPL10A RPL13A RPL39 RPL41 RPL7 RPLP2 RPRD2 RPS14 RPS16 RPS28 RPS5 RPS6KA3 RPS6KC1 RPTOR RRAGA RRAGC RRBP1 RRM1 RRM2 RRP1B RRS1 RSF1 RSL24D1 RSRC2 RTF1 RTL8A RTTN RUBCN RUMY1 RUMY2 RUMY3 RUMY4 RUSC2 RWDD2B S100A10 SAAL1 SACM1L SACS SAE1 SAFB SAMD4B SAMD9 SAMD9L SAMHD1 SAP130 SARNP SART3 SASS6 SAT1 SBNO1 SCAF11 SCAF4 SCAMP1 SCAP SCARB1 SCCPDH SCD SCEL SCFD1 SCRN1 SCYL1 SCYL2 SDC3 SDCBP SDE2 SEC13 SEC16A SEC24C SEC61A1 SEC61B SEC62 SECISBP2L SEH1L SELENON SELENOT SEMA3C SEMA5A SEMA7A SENP7 SEPTIN10 SEPTIN11 SEPTIN6 SEPTIN7 SEPTIN9 SERINC1 SERPINB9 SERPINE1 SERPING1 SERTAD2 SERTM1 SETD1A SETD1B SETX SF1 SF3A1 SF3A2 SF3B1 SF3B2 SF3B3 SF3B4 SF3B6 SFT2D2 SGPL1 SH3GL1 SH3PXD2A SH3PXD2B SH3RF1 SHB SHC1 SHISA5 SHLD2 SHMT2 SHOC2 SHPRH SIGMAR1 SIK1 SIK2 SIN3A SIPA1L3 SKI SKIC3 SKIL SKP2 SLAIN2 SLC10A7 SLC12A2 SLC16A2 SLC20A1 SLC22A3 SLC25A23 SLC25A24 SLC25A33 SLC25A36 SLC25A39 SLC25A4 SLC25A46 SLC25A6 SLC2A1 SLC30A9 SLC31A1 SLC35A1 SLC35A4 SLC35B4 SLC35F3 SLC35F5 SLC35F6 SLC36A4 SLC38A2 SLC39A10 SLC39A6 SLC3A2 SLC44A2 SLC4A7 SLC5A3 SLC6A8 SLC6A9 SLC7A1 SLC7A5 SLC7A6OS SLC7A8 SLC8A1 SLC9A1 SLCO1B3 SLCO4A1 SLF1 SLF2 SLIT3 SLITRK5 SLITRK6 SLK SMAD3 SMAD5 SMAD6 SMARCA2 SMARCA4 SMARCAD1 SMARCB1 SMARCC1 SMARCC2 SMARCD1 SMC1A SMC2 SMC3 SMC4 SMC5 SMC6 SMCHD1 SMG1 SMIM13 SMN1 SMNDC1 SMPD3 SNAP23 SNAP29 SNRNP200 SNRPA SNX13 SNX14 SNX2 SNX25 SNX27 SNX33 SNX4 SNX6 SOCS5 SOD1 SORT1 SOX15 SP1 SP3 SPATS2L SPCS2 SPCS3 SPDL1 SPEN SPIN4 SPOCK1 SPOPL SPPL3 SPRR2A SPRR2B SPRR2G SPRY2 SPTAN1 SPTBN1 SPTLC3 SRCAP SREK1 SRFBP1 SRM SRP54 SRP68 SRP72 SRPRA SRRM1 SRRM2 SRSF11 SRSF3 SSBP3 SSH1 SSH2 SSRP1 ST3GAL1 STAG1 STAG2 STAM2 STARD7 STAT3 STAT6 STAU1 STC1 STK24 STK35 STK4 STOM STRADB STRAP STRN STRN3 STT3B STX16 STX2 STX3 STX8 STXBP1 STXBP3 STXBP5 SUCLA2 SUCO SUMF2 SUMO1 SUMO2 SUPT16H SUPT5H SUPT6H SURF4 SWAP70 SYCP2 SYMPK SYNE1 SYNPO SYTL2 SYVN1 SZRD1 TACC1 TAF15 TAF1D TAF6 TAF7 TAF9B TAGLN2 TAOK1 TAPBP TARS1 TAS2R14 TAS2R30 TAS2R43 TASOR TATDN1 TAX1BP1 TBC1D15 TBC1D19 TBC1D2 TBC1D22B TBC1D23 TBC1D32 TBC1D5 TBCD TBCK TBK1 TBL1X TBL1XR1 TBP TCEAL8 TCEAL9 TCF7L1 TCF7L2 TCIRG1 TCTN2 TDRD12 TEK TENT2 TERF2 TFAM TFAP2A TFCP2 TFDP1 TFE3 TFPI TGDS TGFB1 TGFB1I1 TGFBR2 TGFBRAP1 THBS1 THBS2 THOC1 THOC2 THRA THRAP3 THUMPD1 THUMPD2 THY1 TIA1 TIMELESS TIMM10B TIMM23 TIMP1 TIMP2 TKT TKTL1 TLE1 TLN1 TLN2 TM4SF1 TM9SF3 TMBIM1 TMBIM6 TMED10 TMED5 TMEM106B TMEM109 TMEM126A TMEM126B TMEM127 TMEM130 TMEM138 TMEM161B TMEM168 TMEM179B TMEM184B TMEM185A TMEM185B TMEM214 TMEM259 TMEM33 TMEM41B TMEM50A TMEM59 TMEM87A TMEM87B TMF1 TMPO TMTC3 TMX1 TMX3 TNF TNFAIP1 TNFAIP3 TNFRSF10B TNFRSF21 TNFRSF9 TNFSF14 TNKS2 TNPO1 TNPO2 TNPO3 TNS1 TNS3 TOB2 TOM1L2 TOMM34 TOMM40 TOMM5 TOP1 TOP2A TOP2B TOPBP1 TOR1A TOR1AIP2 TOX TPD52L2 TPGS2 TPP1 TPP2 TPR TPX2 TRA2A TRA2B TRAF3 TRAF3IP2 TRAF7 TRAM2 TRAP1 TRAPPC11 TRAPPC8 TRIB2 TRIM24 TRIM25 TRIM28 TRIM44 TRIM52 TRIM8 TRIOBP TRIP11 TRIP12 TRIQK TRMT11 TRMT1L TRPC1 TRPM7 TRRAP TRUB2 TSC2 TSHZ1 TSPAN13 TSPAN17 TSPYL5 TSR2 TSR3 TTC1 TTC14 TTC17 TTC21B TTC3 TTC33 TTC7B TTK TTLL12 TTN TTYH3 TUBB2A TUBB2B TUBB3 TUBB4B TUBG1 TUBG2 TUG1 TULP3 TULP4 TUSC3 TUT7 TVP23B TWF1 TWSG1 TXLNA TXLNG TXNDC11 TXNDC5 TXNIP TXNL1 TYMS TYW3 U2SURP UACA UAP1 UBA1 UBA2 UBA52 UBA6 UBAC2 UBAP1 UBAP2L UBE2G1 UBE2H UBE2Q2 UBE2R2 UBE2Z UBE3B UBE4B UBL5 UBQLN2 UBR1 UBR2 UBR4 UBR5 UBTF UCHL1 UCHL3 UFL1 UGCG UGDH UGGT2 UGP2 UHRF1 UHRF2 ULBP1 ULK2 UNC5B UNC5C UPF1 UPK3B UPRT USO1 USP11 USP12 USP15 USP16 USP2 USP22 USP24 USP25 USP33 USP34 USP36 USP42 USP47 USP53 USP7 USP9X UTRN UXT VAC14 VAMP3 VAPB VARS1 VAT1 VAV2 VCAN VCP VCPIP1 VDAC2 VEZT VIPAS39 VKORC1L1 VPS13B VPS13C VPS35 VPS39 VPS50 VPS54 VPS8 VRK1 VTA1 WASF1 WASF2 WASL WBP11 WBP2 WBP4 WDHD1 WDR33 WDR36 WDR41 WDR45B WDR5 WDR55 WDR70 WDR74 WDR75 WDR76 WDR82 WIPF2 WNK1 WNK3 WRN WSB1 WSB2 WT1 WWP1 XPNPEP1 XPO1 XPO4 XPO6 XPO7 XPOT XRCC1 XRCC4 XRN1 XTBD1 YAE1 YBX3 YES1 YIPF6 YLPM1 YPEL5 YTHDC1 YTHDC2 YTHDF1 YWHAG YWHAZ YY1 ZBED11 ZBED6 ZBTB20 ZBTB38 ZBTB41 ZBTB6 ZC2HC1A ZC3H15 ZC3H7B ZCCHC14 ZCCHC17 ZDHHC17 ZDHHC2 ZDHHC7 ZDHHC9 ZFAND1 ZFC3H1 ZFP30 ZFP36L1 ZFP42 ZFP82 ZFR ZFYVE16 ZKSCAN1 ZMIZ1 ZMPSTE24 ZMYM2 ZNF107 ZNF117 ZNF134 ZNF142 ZNF146 ZNF148 ZNF160 ZNF207 ZNF208 ZNF217 ZNF223 ZNF226 ZNF24 ZNF267 ZNF268 ZNF28 ZNF283 ZNF292 ZNF300 ZNF322 ZNF354B ZNF384 ZNF404 ZNF426 ZNF43 ZNF432 ZNF451 ZNF462 ZNF480 ZNF492 ZNF493 ZNF507 ZNF518A ZNF525 ZNF559 ZNF567 ZNF569 ZNF592 ZNF600 ZNF607 ZNF609 ZNF615 ZNF618 ZNF638 ZNF644 ZNF654 ZNF655 ZNF676 ZNF70 ZNF703 ZNF714 ZNF724 ZNF738 ZNF780A ZNF780B ZNF827 ZNF830 ZNF841 ZNF891 ZNF99 ZNG1E ZRANB2 ZSWIM6 ZWILCH ZYX ZZEF1 ZZZ3
